Source: Rummagene, which extracts columns of genes from supplementary tables. Genes are given as human symbols even where the study used another organism, and not in the table's order.

Genes (83): ABL1 AIFM1 ANKRD17 APEX1 ATM ATP23 ATR ATRX BRCA1 BTG2 CCNH CDK7 CHEK1 CHEK2 CIB1 CIDEA CRY1 DDB1 DDIT3 DMC1 ERCC1 ERCC2 EXO1 FANCG FEN1 GADD45A GADD45G GML GTF2H1 GTF2H2 GTSE1 HUS1 IGHMBP2 IP6K3 LIG1 MAP2K6 MAP3K20 MAPK12 MBD4 MLH1 MLH3 MNAT1 MPG MRE11 MSH2 MSH3 MUTYH N4BP2 NBN NTHL1 OGG1 PCBP4 PCNA PMS1 PMS2 PNKP PPP1R15A PRKDC RAD1 RAD17 RAD18 RAD21 RAD50 RAD51 RAD51B RAD9A RBBP8 REV1 RPA1 SEMA4A SESN1 SMC1A SUMO1 TP53 TP73 TREX1 UNG XPA XPC XRCC1 XRCC2 XRCC3 XRCC6
Column: main.nxml--Symbol
Caption: by means of the Bioanalyzer 2100 (Agilent Technologies, Palo Alto, CA). 84 key genes (**Table 1**)  Gene table of the 84 genes assayed with Human DNA Damage Signaling pathway PCR array RT2ProfilerABL1ANKRD17APEX1ATMATRATRXBRCA1BTG2CCNHCDK7CHEK1CHEK2CIB1CIDEACRY1DDB1DDIT3DMC1ERCC1ERCC2EXO1FANCGFEN1XRCC6GADD45AGADD45GGMLGTF2H1GTF2H2GTSE1HUS1IGHMBP2IHPK3XRCC6BP1LIG1MAP2K6MAPK12MBD4MLH1MLH3MNAT1MPGMRE11AMSH2MSH3MUTYHN4BP2NBNNTHL1OGG1PCBP4PCNAAIFM1PMS1PMS2PMS2L3PNKPPPP1R15APRKDCRAD1RAD17RAD18RAD21RAD50RAD51RAD51L1RAD9ARBBP8REV1RPA1SEMA4ASESN1SMC1ASUMO1TP53TP73TREX1UNGXPAXPCXRCC1XRCC2XRCC3ZAK

Paper: PMC5854875
